Paper: PMC10863249
Source: Rummagene, which extracts columns of genes from supplementary tables. Genes are given as human symbols even where the study used another organism, and not in the table's order.

Column: 12920_2024_Article_1810.nxml-Table_2-PCH_type_subtype
Genes (6): RARS2 SEPSECS TSEN15 TSEN2 TSEN34 TSEN54

Column: 12920_2024_Article_1810.nxml-Table_2-Genetic_mutation_loci
Genes (7): CLP1 RARS2 SEPSECS TSEN15 TSEN2 TSEN34 TSEN54

Column: 12920_2024_Article_1810.nxml-Table_3-PCH_type_subtype
Genes (7): CDC40 EXOSC1 EXOSC3 EXOSC8 EXOSC9 PPIL1 TOE1

Column: 12920_2024_Article_1810.nxml-Table_3-Genetic_mutation_loci
Genes (6): EXOSC1 EXOSC3 EXOSC8 EXOSC9 PPIL1 TOE1

Column: 12920_2024_Article_1810.nxml-Table_4-PCH_type_subtype; 12920_2024_Article_1810.nxml-Table_4-Genetic_mutation_loci
Genes (11): AMPD2 CHMP1A COASY MINPP1 PCLO PRDM13 SLC25A46 TBC1D23 VPS51 VPS53 VRK1
